Paper: PMC11425211 (part 1 of 2)
Gene lists read by software from the paper's tables and supplementary files (Rummagene). Names were converted to human gene symbols, whatever the organism studied; row order is not kept.

Column: ADVS-11-2400063-s005.xlsx-E_B-Supplementary_Table_1_List_of_automatically_identified_marker_genes_per_cluster_in_the_spatial_transcriptomics_dataset_FindAllMarkers_p_0_05_log2FC_0
Genes (1344): AACS ABCC3 ABCC5 ABCE1 ABRACL ACAP3 ACOT7 ACP1 ACSL3 ACTG1 ACTN4 ACYP1 ADGRA3 ADH5 ADISSP ADNP ADSS2 AGAP3 AHCY AHNAK2 AJUBA AK2 AKR1A1 AKR1C1 AKR1C2 ALAD ALDH16A1 ALDH2 ALDH3A1 ALDH4A1 ALDH7A1 ANAPC16 ANAPC5 ANAPC7 ANLN ANO1 ANP32B ANXA2 ANXA4 ANXA7 AOPEP AP1G2 AP2M1 APCDD1 APEX1 APRT AQP3 ARF3 ARF6 ARGLU1 ARHGAP11A ARHGEF12 ARHGEF19 ARHGEF4 ARID1A ARL4C ARL6IP1 ARPC2 ARPC3 ARPC5 ASPM ATF4 ATP1A1 ATP1B3 ATP2B4 ATP5F1A ATP5F1B ATP5F1C ATP5IF1 ATP5MC2 ATP5MC3 ATP5MF ATP5MG ATP5MJ ATP5MK ATP5PB ATP5PD ATP5PF ATP5PO ATP6V1F ATP6V1G1 ATXN2L AURKB AUTS2 AZIN1 BACC1 BAG1 BAG5 BAIAP2 BANF1 BAP1 BASP1 BAX BBS2 BCAP31 BCL11A BCL11B BICD2 BIRC5 BLCAP BLMH BLOC1S2 BMP7 BOC BOLA2 BPGM BRD8 BRMS1 BTF3 BTG1 BTG3 BUB3 C11orf58 C19orf33 C1QBP C6orf62 CA12 CAD CALM1 CALM2 CAMK2N1 CAND1 CANX CAPN2 CAPNS2 CAPRIN1 CAPZA1 CAPZB CARD10 CBFB CBR1 CBR3 CBX3 CBX5 CCAR1 CCDC34 CCDC88C CCER2 CCNA2 CCNB1 CCNB1IP1 CCNB2 CCND1 CCND2 CCNL1 CCNL2 CCT2 CCT3 CCT4 CCT5 CCT6A CCT8 CD109 CD44 CD47 CD82 CD9 CDC123 CDC16 CDC20 CDC25B CDCA3 CDCA4 CDCA7 CDCA7L CDCP1 CDH3 CDHR1 CDK1 CDK10 CDK2AP1 CDK5RAP3 CDKN3 CELF1 CELSR1 CELSR2 CENPF CENPP CENPW CENPX CEP170B CEP95 CERK CFAP298 CFL1 CHCHD2 CHD4 CHMP3 CHMP4A CHTF18 CIAO1 CIAO2A CKAP2 CKAP4 CKB CKLF CKMT1B CKS1B CKS2 CLCA2 CLIC1 CLK1 CLK2 CLNS1A CLPTM1L CLSTN1 CLUH CMSS1 CNBP CNIH4 CNPY2 CNTNAP3B COA3 COA4 COA6 COASY COL17A1 COL27A1 COL4A5 COL7A1 COMMD3 COMMD4 COMMD6 COMT COMTD1 COX20 COX6A1 COX6C COX7A2 COX7B COX7C CPNE1 CPSF6 CPSF7 CREBZF CSE1L CSKMT CSNK1A1 CSRP2 CTBP1 CTDSPL CTNNA1 CTNND1 CUL1 CUTA CXADR CXCL14 CYP2S1 CYRIB D2HGDH DALRD3 DAPL1 DARS1 DAZAP1 DBI DCT DCTD DCTPP1 DDB1 DDB2 DDR1 DDX11 DDX17 DDX21 DDX24 DDX27 DDX39A DDX39B DDX42 DDX5 DDX56 DEF6 DEGS1 DEK DENR DGCR8 DGKA DHCR24 DHFR DHRS4 DHX15 DHX9 DIMT1 DKC1 DKK3 DNAJA1 DNAJB1 DNAJC9 DNMT1 DNPH1 DPYSL3 DSC2 DSC3 DSG3 DSP DST DSTN DTYMK DUSP23 DUSP7 DUT DVL3 DYNC1H1 DYNC1LI2 DYNC2I2 DYNLL1 DYNLT2B E2F2 E2F4 EBNA1BP2 EBP ECHS1 EEF1A1 EEF1B2 EEF1E1 EEF2 EEF2K EFNB1 EFS EGFR EHMT2 EI24 EIF2A EIF2B1 EIF2B5 EIF2S3 EIF3A EIF3B EIF3D EIF3E EIF3K EIF3L EIF3M EIF4A1 EIF4A2 EIF4A3 EIF4B EIF4EBP1 EIF4G2 ELAC2 ELL3 ELMO3 EML4 EMP1 ENO1 ENOSF1 ENSA ENTREP1 ENY2 EPCAM EPHB4 EPHX2 EPPK1 EPS8L2 ERCC3 ERH ERP29 EVPL EWSR1 EXOSC10 EXPH5 EZH2 EZR F12 FABP5 FAM110C FAR1 FAT2 FBL FBRSL1 FBXO2 FBXW7 FCER1A FERMT1 FGFBP1 FGFR2 FGFR3 FKBP4 FKBP9 FNBP4 FOXM1 FSCN1 FTSJ1 FUBP1 FUS FXYD3 G3BP1 GABRE GAL3ST4 GART GAS2L1 GBP6 GCLC GDI2 GFUS GGCT GIT1 GLCE GLOD4 GLRX3 GLUD1 GMNN GNB1 GNL2 GNL3 GNPAT GOLGA3 GOLGA7B GOLGA8A GOLGA8B GOLGB1 GPAT4 GPC1 GPNMB GPSM2 GRSF1 GSPT1 GSS GSTO2 GSTP1 GTF2H5 GTF2I GTPBP3 H2AX H2AZ1 H2AZ2 H3-3A H3-3B HDAC11 HDAC2 HDGF HELLS HES1 HES2 HGS HGSNAT HIBCH HINT1 HMG20B HMGA1 HMGB1 HMGB2 HMGB3 HMGCS1 HMGN1 HMGN2 HMGN3 HNRNPA0 HNRNPA1 HNRNPA2B1 HNRNPA3 HNRNPAB HNRNPC HNRNPD HNRNPDL HNRNPF HNRNPH1 HNRNPH3 HNRNPK HNRNPM HNRNPR HNRNPU HNRNPUL2 HP1BP3 HR HRAS HSBP1 HSD11B2 HSD17B4 HSP90AA1 HSP90AB1 HSP90B1 HSPA2 HSPA8 HSPA9 HSPD1 HSPE1 HSPH1 IARS1 ID1 ID2 ID3 ID4 IDH3B IFI16 IFT25 IGFBP2 IGSF9 IK ILF2 ILF3 ILKAP IMMP1L IMP3 IMPA2 IMPACT IMPDH1 IMPDH2 INTS10 IP6K2 IPO4 IPO5 IPO7 IQGAP1 IRF2BP2 IRF6 IRX4 ITGA2 ITGA3 ITGA6 ITGAE ITGB4 ITGB5 ITPA ITPR2 ITPRIPL2 IVNS1ABP JAG1 JAG2 JPT1 JPT2 JTB JUP KAT2A KCNJ15 KCTD1 KCTD15 KDM1A KHDRBS1 KIAA1217 KIAA1671 KIF11 KIF20A KIF23 KIF2C KIFAP3 KIFC1 KLC3 KLF4 KLF5 KLHL42 KPNA2 KPNB1 KREMEN2 KRI1 KRT14 KRT15 KRT5 KRT8 KTN1 LAD1 LAMA3 LAMA5 LAMB1 LAMB3 LAMB4 LAMTOR5 LANCL1 LARGE2 LARP1 LARS1 LDHA LDHB LDLRAP1 LFNG LGALS3 LGALS7B LGALS9B LGALS9C LGR4 LGR6 LIG1 LIMK2 LMNB2 LMO4 LPAR6 LRIG3 LRRC47 LRRC75A LRRC8D LSM2 LSM3 LSM4 LSM5 LSM7 LSM8 LSP1 LTB4R LUC7L2 LUC7L3 LY6D MACROH2A1 MAD2L1 MAEA MAF MAGOH MAP3K6 MAPK6 MAPKBP1 MARCKS MAT2A MAT2B MATCAP1 MAZ MBD2 MBD6 MBNL1 MCM3 MCM4 MCM5 MCM6 MCM7 MCMBP MEA1 MED4 MEGF6 MEN1 METAP2 METTL17 METTL3 MFN2 MFSD12 MFSD2A MGAT4B MGME1 MGST2 MIB2 MICOS10 MIF MKI67 MLANA MLF2 MMP28 MORF4L2 MOXD1 MPHOSPH6 MPV17 MRFAP1 MRM2 MRPL13 MRPL17 MRPL27 MRPL32 MRPL36 MRPL51 MRPL52 MRPS18C MRPS21 MRPS23 MRPS25 MRPS26 MRPS27 MRPS34 MRPS6 MRTO4 MSN MST1R MT1E MT1G MT1H MT1X MT2A MT4 MTCH2 MTCL1 MTDH MTHFD1 MXD3 MYBBP1A MYBL2 MYC MYCBP MYH9 MYL12B MYO19 MYO5A MYOF MZT1 MZT2B N4BP2L2 NAA50 NAB1 NACA NAP1L1 NAP1L4 NARS1 NASP NAT10 NCAPD2 NCAPG NCAPG2 NCBP2 NCDN NDFIP2 NDRG3 NDUFA1 NDUFA10 NDUFA12 NDUFA6 NDUFAB1 NDUFAF8 NDUFB3 NDUFB6 NDUFC1 NDUFS5 NDUFS6 NECTIN1 NEDD8 NEFL NELFCD NET1 NFATC2IP NFE2L2 NFRKB NGEF NHERF1 NHP2 NHSL3 NINJ1 NIPSNAP3A NISCH NIT2 NKTR NME1 NME2 NMU NOB1 NOL7 NOLC1 NONO NOP16 NOP2 NOP56 NOP58 NOTCH1 NOTCH3 NPIPA1 NPM1 NPM3 NPR3 NPTN NQO1 NRARP NSA2 NSD2 NSG1 NSMAF NSMCE4A NT5DC2 NUCKS1 NUCLEOLIN NUDC NUDCD2 NUDT1 NUDT21 NUP188 NUP62 NUSAP1 NXF1 OAT OCIAD1 OCIAD2 OGA OGFRL1 OGT OLA1 OLFM2 OSBPL3 OXA1L P4HA2 PA2G4 PABPC1 PABPN1 PAICS PAK6 PALLD PAPOLA PARK7 PARP1 PARP6 PASK PAXX PBK PCBD1 PCBP1 PCBP2 PCNA PDAP1 PDCD2 PDCD4 PDCD5 PDCD6 PDHA1 PDIA3 PDIA6 PDLIM1 PDLIM4 PDS5A PEBP1 PEDS1 PERP PFDN2 PFN1 PGAM1 PGAP2 PGD PGRMC1 PGRMC2 PHB2 PHGDH PI4KA PIK3R2 PILRB PIN4 PITPNA PITPNB PITX1 PITX2 PKM PKP1 PKP3 PKP4 PLA2G12A PLCB3 PLCH2 PLEKHA1 PLK1 PLP2 PLPP2 PLXNB1 PMEL PNN POLD2 POLE POLG POLR1D POLR2B POLR2G POLR2H POLR2K POLR3E POMP POP5 PPA1 PPA2 PPAN PPCS PPHLN1 PPIA PPM1G PPP1CA PPP1R14B PPP1R14C PPP2CA PPP2R2C PQBP1 PRC1 PRDX1 PRDX3 PRDX5 PRKCSH PRKDC PRKX PRMT1 PRNP PRP4K PRPF19 PRPF31 PRPF38A PRPF38B PRPF40A PRPS2 PRRC2B PRXL2A PSAT1 PSMA1 PSMA2 PSMA3 PSMA4 PSMA6 PSMA7 PSMB1 PSMB2 PSMB8 PSMC5 PSMD6 PSME1 PSME2 PSMG1 PSMG3 PTBP1 PTCD3 PTDSS1 PTGES3 PTGFRN PTGR1 PTGS1 PTHLH PTMA PTMS PTN PTPN13 PTPN2 PTPRF PTPRZ1 PTTG1 PUM2 PYURF QTRT1 RAB13 RAB7B RABGGTB RACK1 RAD21 RALGDS RAN RANBP1 RANGAP1 RARS1 RBBP4 RBBP7 RBBP8 RBIS RBM25 RBM26 RBM3 RBM39 RBM4 RBM5 RBM6 RBM8A RBMX RBX1 RCAN1 RCC2 RCCD1 RCN2 REEP4 RELL1 RETSAT RFC1 RFC4 RGL2 RGS14 RHOV RIN1 RIPK4 RMDN1 RND3 RNF141 RNF145 RNF7 RNPS1 RPA1 RPA2 RPA3 RPAIN RPL10A RPL11 RPL12 RPL13A RPL14 RPL15 RPL17 RPL19 RPL21 RPL22 RPL22L1 RPL23 RPL23A RPL24 RPL26 RPL26L1 RPL27A RPL28 RPL29 RPL3 RPL30 RPL31 RPL32 RPL34 RPL35A RPL36 RPL36A RPL36AL RPL37 RPL37A RPL38 RPL39 RPL4 RPL41 RPL5 RPL6 RPL7 RPL7A RPL8 RPL9 RPLP0 RPLP2 RPN2 RPS10 RPS12 RPS13 RPS14 RPS15A RPS17 RPS18 RPS19 RPS2 RPS20 RPS21 RPS23 RPS24 RPS25 RPS26 RPS27A RPS27L RPS29 RPS3 RPS3A RPS4X RPS4Y1 RPS6 RPS7 RPS8 RPSA RRM1 RRM2 RSL1D1 RSL24D1 RSRC2 RSRP1 RTKN RTL10 RTN4 RTRAF RUSC1 RUVBL2 S100A10 S100A11 S100A14 S100A16 S100A2 SACK1C SACK1F SACK1H SAE1 SAFB SAFB2 SAMD1 SAP18 SAPCD2 SAT1 SDC1 SDCCAG8 SEC61B SEC61G SEM1 SEMA3F SEMA4B SENP6 SEPTIN9 SERBP1 SERPINE2 SERTAD4 SESN3 SET SETD4 SF1 SF3B1 SF3B3 SF3B6 SFN SFPQ SH3BP1 SH3PXD2A SH3YL1 SHCBP1 SHMT2 SHTN1 SIM2 SIPA1L2 SKP1 SLBP SLC16A9 SLC1A4 SLC25A3 SLC25A5 SLC25A6 SLC2A1 SLC35E2B SLC38A2 SLC38A5 SLC39A6 SLC3A2 SLC44A1 SLC6A15 SLC6A8 SLC6A9 SLC7A1 SLC7A2 SLC7A5 SLIRP SMARCA4 SMARCAD1 SMARCD2 SMARCE1 SMC1A SMC4 SMG1 SMIM29 SMO SMPD4 SMYD2 SNAI2 SND1 SNRNP200 SNRNP40 SNRNP70 SNRPA SNRPA1 SNRPB SNRPC SNRPD1 SNRPD2 SNRPD3 SNRPE SNRPF SNRPG SNX1 SNX5 SOD1 SOX15 SOX4 SPCS1 SPG21 SPINT2 SPPL3 SRD5A1 SREK1 SRI SRM SRP14 SRP19 SRP72 SRP9 SRRM2 SRRT SRSF1 SRSF10 SRSF11 SRSF2 SRSF3 SRSF4 SRSF5 SRSF6 SRSF7 SRSF9 SSB SSBP1 SSBP3 SSRP1 SSX2IP ST13 STARD7 STK24 STMN1 STOML2 STON2 SUB1 SUGP2 SULF2 SUMO1 SUMO2 SUN1 SUPT16H SYF2 SYNCRIP SYNE2 SYPL1 SYT8 SYTL1 TACC3 TAF15 TAF1D TAP1 TAP2 TARDBP TAX1BP3 TBC1D14 TBCA TCF3 TCOF1 TCP1 TENM4 TFAP2A TFAP2B TFAP2C TFDP1 TGFBR1 THOC7 THOP1 THSD4 TIA1 TIAL1 TIMELESS TIMM13 TINCR TK1 TKFC TKT TLCD3A TLE5 TM7SF3 TMA7 TMEM106C TMEM14A TMEM237 TMEM258 TMEM259 TMEM43 TMEM64 TMPO TNC TNFRSF19 TNFRSF25 TNN TNPO2 TNS4 TOMM20 TOMM22 TOMM40 TOMM5 TOMM6 TOP2A TOP2B TP53 TP53AIP1 TP63 TP73 TPD52 TPPP3 TPR TPX2 TRA2A TRA2B TRABD TRAF7 TRAP1 TRIM27 TRIM28 TRIM29 TRIM47 TRIP6 TRIR TRMT112 TRMU TRPS1 TSC22D1 TSKU TTC19 TTL TTLL12 TUBA1B TUBA1C TUBB TUBB4B TUFM TUSC1 TXLNA TXN TXNDC17 TXNL4A TYMS TYRP1 U2SURP UBA2 UBA3 UBA52 UBE2C UBE2E3 UBE2G2 UBE2I UBE2S UBE2T UBE3C UNG UPF3A UQCRB UQCRC2 UQCRH URI1 USP1 USP48 UXT VAV3 VCP VDAC1 VDAC2 VMA21 VPS35 VSIG10L2 VSNL1 WASHC1 WDR12 WDR46 WDR75 WDR82 WDR90 WEE1 WNT10A WNT5A WRNIP1 XPC XPO1 XRCC3 XRCC5 XRCC6 YDJC YTHDF2 YWHAE YWHAH YWHAQ YWHAZ YY1 ZBED2 ZFP36L1 ZFP36L2 ZFP91 ZFYVE21 ZMIZ2 ZNF185 ZNF207 ZNF273 ZNF276 ZNF326 ZNF385A ZNF395 ZNF638 ZNF692 ZNF706 ZNG1A ZRANB2 ZWINT

Column: ADVS-11-2400063-s005.xlsx-E_D_1-Supplementary_Table_1_List_of_automatically_identified_marker_genes_per_cluster_in_the_spatial_transcriptomics_dataset_FindAllMarkers_p_0_05_log2FC_0
Genes (668): A2ML1 AADACL2 ABCA12 ABI1 ABLIM1 ABO ACER1 ACOX3 ACTR3 ADGRF4 ADGRG1 ADH7 AHNAK2 AKR1B10 ALDH3A1 ALDH3A2 ALDH3B2 ALOX12 ALOX12B ALOXE3 ALS2CL AMACR AMD1 AMFR ANK3 ANKRD13D ANKRD22 ANKRD35 ANO8 ANO9 ANXA1 ANXA2 ANXA8 ANXA8L1 AOPEP AQP3 ARAP2 ARF1 ARF6 ARHGEF37 ARL5A ARL8B ARLN ARPC1A ARPC2 ARPC5L ARRDC3 ASPG ATL2 ATOX1 ATP10B ATP11B ATP13A4 ATP5IF1 ATP5MK ATP6V0C ATP6V1B2 ATP6V1D BDH1 BICD2 BICDL2 BNIPL BPIFC BSPRY BTF3 BTF3L4 BTG3 C19orf33 C1QBP C5orf46 C6orf132 CADM4 CALM1 CALML3 CALML5 CAMK1D CAMSAP1 CAMSAP3 CAPNS2 CBR1 CBR3 CBX4 CCDC9B CCT6A CCT8 CD24 CD44 CD9 CDA CDH1 CDKN1A CDKN2B CDS1 CDV3 CELSR2 CENPT CEP170B CERS3 CERS4 CES2 CHP1 CITED4 CKAP4 CLCA2 CLCN3 CLDN1 CLDN4 CLDND1 CLIC3 CLINT1 CLIP1 CLIP4 CLTB CLTC CNBP CNFN CNIH4 COL17A1 COX6A1 COXFA4L2 COXFA4L3 CPEB2 CRABP2 CREG1 CRNN CRYBG2 CSAD CSNK1A1 CSNK2B CSRP2 CSTA CSTB CTNNA1 CTNNBIP1 CTNND1 CTTN CUL3 CWH43 CYB561 CYP2C18 CYP3A5 CYP4F22 CYSRT1 DAPL1 DBI DBNL DDX3X DEFB1 DEGS2 DENND2D DESI1 DGAT2 DHCR7 DHRS1 DIP2B DLG1 DLX3 DLX5 DMKN DNAJB1 DNAJB6 DOK4 DRAP1 DSC1 DSC2 DSC3 DSG1 DSG3 DSP DSTN DUOX1 DUOXA1 DUSP1 DYNLL1 DYNLT3 EBPL EEF1B2 EEIG1 EFNA3 EIF2S2 EIF3D EIF3J EIF4A1 EIF4E EIF4G1 EIF4G2 EIF5 EIF6 ELL2 ELOVL1 ELOVL4 EMP1 ENDOD1 ENDOU ENSA EPB41 EPGN EPHA1 EPHB6 EPHX3 EPPK1 EPS8L2 ERBB2 ERBB3 ERO1A ESRP1 ESRP2 ETF1 EVPL EXPH5 EZR F3 FABP5 FAM135A FAM162A FAM178B FAM219B FAM3B FARP2 FASN FAT2 FGFBP1 FKBP4 FOSL2 FOXN1 FXYD3 FZD10 GALNT7 GBP6 GDPD3 GGCT GGH GGT6 GHITM GID8 GIPC1 GJA1 GJB2 GJB6 GLRX3 GLTP GNA15 GNAI3 GNG12 GP1BB GPR157 GPR15LG GPR87 GPX2 GRHL1 GRHL3 GSDMC GSTA4 GSTT2B GTF2I GTF2IRD1 GTF3C2 H3-3A H3-3B HARS1 HCAR2 HDAC5 HEBP2 HES5 HIF1A HIGD1A HINT1 HIP1R HK1 HMGCR HOMER2 HOPX HS3ST6 HSBP1 HSP90AA1 HSP90AB1 HSPA1A HSPB1 HTATIP2 HUWE1 IDS IFFO2 IGFL2 IL1RN IL20RA IL20RB IL36R IL36RN IMPA2 IP6K2 IPPK IQANK1 IRF6 IRX3 ITPRIP IVL JARID2 JUP KANK1 KCNK7 KIF21A KIFC2 KLC3 KLF4 KLF5 KLK10 KLK11 KLK12 KLK13 KLK7 KLK8 KMT5A KRT1 KRT10 KRT14 KRT16 KRT17 KRT2 KRT25 KRT3 KRT4 KRT6A KRT6B KRT6C KRT76 KRT78 KRT9 KRTDAP LAD1 LAMP1 LDHA LEPROTL1 LGALS7 LGALS7B LGALSL LIN7C LLGL2 LPIN3 LRATD1 LTB4R LTB4R2 LY6D LY6G6C LYPD3 LYPD5 MACROH2A1 MAF MAFB MAL MAL2 MALL MANF MAP1LC3A MAP4K5 MAPK13 MAPK6 MAPRE1 MAPRE2 MAST4 MBOAT2 MCUR1 ME1 MED8 METRNL MFSD1 MFSD6 MGST1 MIOS MKNK2 MPP7 MPZL2 MPZL3 MSMO1 MUC15 MUC21 MVK MX2 MYCBP2 MYH14 MYL12B MYO5B NAA20 NACA NADSYN1 NBEAL2 NCCRP1 NCKAP1 NCOA4 NDEL1 NDRG1 NDST1 NDUFB4 NDUFC1 NEBL NECTIN1 NECTIN4 NEDD8 NFE2L2 NHERF1 NIPAL2 NIPAL4 NMU NOTCH2 NPAS2 NPM1 NQO1 NSG1 NUAK2 OAS1 OSBPL2 OTOP3 OVOL1 OXCT1 P4HB PA2G4 PABPC1 PCDH1 PCYT1A PDZK1IP1 PERP PGAM1 PGD PGM2 PHLDB3 PIM1 PITHD1 PITX1 PKP1 PKP3 PLA2G3 PLA2G4B PLA2G4D PLA2G4E PLA2G4F PLA2R1 PLD1 PLEKHN1 PLIN3 PLP2 PLXDC2 PNP POF1B PON2 PPDPF PPIA PPIF PPL PPP1CB PPP1R13L PPP2R2C PPT2 PRDX1 PRDX6 PRELID1 PROM2 PRRG4 PRSS27 PRSS3 PSD4 PSMD1 PSMD2 PTBP3 PTGR1 PTGS1 PTK6 PTPN13 PTPRF PYCARD RAB10 RAB11A RAB18 RAB1A RAB25 RAB38 RAB3D RAB40C RAB5IF RABGEF1 RAC1 RAD23B RAET1E RALBP1 RALGPS2 RAN RANGAP1 RAPGEFL1 RARG RARS1 RASAL1 RCAN1 RCC2 RDH12 REEP4 REXO2 RHBDF2 RHCG RHOD RHOV RLIG1 RNF11 RNF149 RNF187 RNH1 RORA RPL22L1 RPL36A RPL36AL RPS12 RPS24 RPS6KB2 RPTN RRAGD S100A11 S100A14 S100A16 S100A8 S100A9 SACK1C SACK1G SACK1H SBSN SCEL SCNN1A SCNN1B SCRIB SDC1 SDCBP2 SDR16C5 SDR9C7 SEC11C SEC23B SEC61G SEM1 SEMA3F SEMA4B SEMA4D SEPTIN8 SERBP1 SERINC5 SERPINB13 SERPINB3 SERPINB5 SERPINB8 SFN SGK1 SGPL1 SGPP2 SH3BGRL3 SH3GL3 SH3GLB2 SH3RF2 SKP1 SLC22A23 SLC25A5 SLC27A4 SLC2A1 SLC31A2 SLC35F5 SLC39A2 SLC50A1 SLC61A1 SLC6A9 SLC7A8 SLPI SLURP1 SLURP2 SMAGP SMIM5 SNX21 SORT1 SPINK13 SPINK5 SPINK6 SPINK7 SPINK9 SPINT1 SPINT2 SPPL3 SPRR1A SPRR1B SPRR2A SPRR2B SPRR2D SPRR2E SPRR3 SPTBN2 SQLE SRPK1 SRSF5 SRSF9 SSU72 STAC2 STAP2 STXBP5 SULT2B1 SUSD4 SYTL1 TACSTD2 TALDO1 TARS1 TECR TENT5B TGM1 TGM3 TGM5 THEM5 TIAM1 TLCD1 TLCD3A TLX1 TM7SF2 TMA7 TMED3 TMEM154 TMEM165 TMEM184A TMEM254 TMEM40 TMEM45A TMEM45B TMEM54 TMEM79 TMPRSS11A TMPRSS11B TMPRSS11D TMPRSS13 TOLLIP TPD52L1 TPM4 TRIM16 TRIM29 TRIM7 TSTD1 TTC22 TUBA1C TUBA4A TUBB2A TUBB4B TUFT1 TUT7 TXN TYRO3 UBE2K UCHL3 ULK3 UNC13B UNC5B UQCRH VAMP8 VCP VDAC2 VSIG10L VSIG8 WNK1 YARS1 YWHAQ YWHAZ ZBTB7B ZC3H15 ZDHHC13 ZDHHC21 ZDHHC5 ZFP36 ZNF185 ZNF385A ZNF706 ZNF750 ZNF770

Column: ADVS-11-2400063-s005.xlsx-E_D_2-Supplementary_Table_1_List_of_automatically_identified_marker_genes_per_cluster_in_the_spatial_transcriptomics_dataset_FindAllMarkers_p_0_05_log2FC_0
Genes (1043): AACS AAMP AARS1 ABCC1 ABCC5 ABI1 ABLIM1 ACACA ACAP3 ACAT2 ACLY ACSL3 ACTG1 ACTR10 ACTR3 ADH7 ADK ADSS2 AHCY AHNAK AHNAK2 AK2 AKR1B10 AKR1C1 AKR1C2 AKR1C3 ALAD ALDH2 ALDH3A1 ALDH3A2 ALS2CL AMD1 ANAPC5 ANAPC7 ANO1 ANO9 ANP32B ANXA1 ANXA2 ANXA7 AOPEP AP2M1 AP2S1 APCDD1 APEX1 APRT AQP3 ARF3 ARF6 ARHGEF28 ARHGEF37 ARHGEF4 ARL4D ARPC2 ARPC3 ARPC5L ATF4 ATOX1 ATP10D ATP1A1 ATP1B3 ATP5F1A ATP5F1B ATP5F1C ATP5IF1 ATP5MC1 ATP5MC2 ATP5MC3 ATP5MF ATP5MG ATP5MJ ATP5MK ATP5PB ATP5PD ATP5PF ATP5PO ATP6V1F ATP6V1G1 ATXN10 BAG1 BAIAP2 BANF1 BBOX1 BCL11B BCLAF1 BICD2 BLCAP BLMH BLOC1S2 BMP7 BNIPL BOC BOLA2 BPGM BRD7 BTF3 BTG1 BTG3 BUB3 C19orf33 C1QBP C1orf21 C6orf132 C6orf62 CA12 CALM1 CALML3 CAND1 CANX CAPNS1 CAPNS2 CAPRIN1 CAPZA1 CBR1 CBR3 CBX3 CCNB1 CCT2 CCT3 CCT4 CCT5 CCT6A CCT7 CCT8 CD109 CD24 CD44 CD82 CD9 CDC123 CDC42BPG CDCP1 CDH1 CDHR1 CDKN1A CDV3 CELSR2 CENPP CENPW CES2 CETN2 CFAP298 CFL1 CHCHD1 CHCHD2 CKB CKMT1B CKS2 CLCA2 CLEC2B CLSTN1 CLTA CLTB CLUH CNBP CNOT1 COA3 COA4 COL17A1 COL7A1 COMMD6 COMTD1 COPS5 COPS6 COX16 COX20 COX5A COX6A1 COX6C COX7A2 COX7B COX7C CPNE3 CRABP2 CRYBG2 CSAD CSE1L CSNK1A1 CSRP2 CSTA CSTB CTNNA1 CTNNBIP1 CTNND1 CTPS1 CTTN CUL4A CWC15 CWH43 CXADR CXCL14 CYCS CYP2S1 CYP4F12 DAPL1 DAZAP1 DBI DCUN1D5 DDR1 DDX1 DDX17 DDX21 DDX39A DDX39B DDX3X DDX5 DEF6 DEGS1 DEK DGKA DHCR24 DHRS4 DHX9 DIP2B DKC1 DLG1 DLX5 DMKN DNAJB1 DNAJB6 DNAJC9 DRAP1 DSC2 DSC3 DSG1 DSG3 DSP DST DSTN DUOX1 DUOXA1 DUS1L DYNC1H1 DYNC1LI1 DYNLL1 DYNLRB1 DYNLT3 E2F4 EBNA1BP2 EBP EBPL ECHS1 EEF1A1 EEF1B2 EEF1E1 EEF2K EFNA3 EFS EGFR EI24 EIF1AX EIF2B1 EIF2S2 EIF2S3 EIF3A EIF3B EIF3D EIF3E EIF3I EIF3J EIF3L EIF3M EIF4A1 EIF4A2 EIF4A3 EIF4B EIF4EBP1 EIF4G1 EIF4G2 EIF5A EIF6 ELAC2 ELL2 ELL3 ELMO3 EML4 EMP1 ENO1 ENSA ENY2 EPHB6 EPHX2 EPPK1 EPRS1 EPS8L2 ERBB2 ERG28 ERH ESPN ESRP1 ESRP2 ETF1 EVPL EWSR1 EXOSC1 EXPH5 EZR F12 FABP5 FAM110C FAM162A FAM168B FAR1 FASN FAT2 FBL FBXW7 FDFT1 FGFBP1 FGFR2 FGFR3 FKBP1A FLNB FNTA FOSL2 FOXN1 FSCN1 FXYD3 G3BP1 GABRE GAS2L1 GBP6 GCLC GCN1 GGCT GHITM GIPC1 GJA1 GJB2 GJB5 GJB6 GLCE GLO1 GLRX2 GLRX3 GLUD1 GNL3 GOLGA8A GPBP1L1 GPC1 GPNMB GPR15LG GPX2 GRHL3 GSPT1 GSS GSTA4 GSTP1 GTF2H5 GTF2I GTF3C6 H2AZ1 H2AZ2 H3-3A H3-3B HDGF HES1 HES2 HES5 HIBCH HIF1A HINT1 HK1 HMGB1 HMGB2 HMGCR HMGCS1 HMGN1 HMGN2 HMGN3 HNRNPA1 HNRNPA2B1 HNRNPA3 HNRNPAB HNRNPC HNRNPD HNRNPDL HNRNPF HNRNPH1 HNRNPK HNRNPM HNRNPR HNRNPU HNRNPUL2 HP1BP3 HR HRAS HSBP1 HSP90AA1 HSP90AB1 HSP90B1 HSPA1A HSPA4L HSPA8 HSPB1 HSPD1 HSPE1 HTATIP2 HUWE1 IARS1 ID1 ID2 IGFBP2 IGFL2 IGSF3 IGSF9 IK IL1RN IL20RB ILF2 ILF3 IMP3 IMP4 IMPA2 IMPDH1 IMPDH2 INAVA INTS10 IP6K2 IQANK1 IRF6 IRX4 ITGA6 ITGAE ITPA ITPR2 IVNS1ABP JAG1 JPT1 JPT2 JUP KCNJ15 KCNK7 KCTD1 KCTD15 KIFC2 KLC3 KLF4 KLF5 KLF8 KLK11 KMT5A KPNA2 KRT1 KRT10 KRT14 KRT15 KRT25 KRT3 KRT5 KRT6A KRT6B KRT6C KRT76 KRTDAP LAD1 LAMB3 LAMB4 LAMTOR5 LANCL1 LARP1 LARP4 LDHA LETM1 LGALS3 LGALS7 LGALS7B LGR4 LIMK2 LMAN2 LMO4 LPAR6 LRATD1 LRRC47 LRRC59 LRRC75A LSM1 LSM3 LSM5 LSM7 LSM8 LSP1 LTB4R LTV1 LY6D LYPD3 MACROH2A1 MAEA MAF MAFB MAGOH MAL2 MAT2A MBD2 MCM4 MCTS1 MED4 METAP1 METAP2 METTL5 METTL8 MFN2 MFSD2A MGME1 MGST2 MIB2 MICOS10 MINK1 MIOS MKNK2 MLF2 MORF4L2 MPHOSPH6 MPZL2 MRFAP1 MRPL13 MRPL20 MRPL3 MRPL36 MRPL37 MRPL51 MRPL52 MRPS17 MRPS21 MRPS23 MRPS26 MRPS33 MT1E MT1G MT1X MT2A MTCH2 MTCL1 MTMR10 MYC MYCBP MYCBP2 MYCL MYH9 MYL12B MYO19 NAA20 NAA50 NAB1 NACA NAE1 NAGK NAP1L4 NARS1 NASP NBEAL2 NCKAP1 NDFIP2 NDRG1 NDUFA1 NDUFA12 NDUFAB1 NDUFB3 NDUFB4 NDUFB6 NDUFC1 NDUFC2 NDUFS5 NDUFS6 NDUFV2 NEBL NECTIN1 NECTIN4 NEDD8 NEFL NELFCD NFE2L2 NHERF1 NHP2 NHSL3 NIBAN2 NIFK NIT2 NLRP1 NME1 NME2 NMU NOC2L NOL7 NOLC1 NONO NOP10 NOP16 NOP56 NOP58 NOTCH3 NPM1 NPR3 NQO1 NSA2 NSG1 NUCLEOLIN NUDT5 NUPR1 NXF1 OAT OCIAD1 OCIAD2 OGT OLA1 OTOP3 OXCT1 P2RY1 PA2G4 PABPC1 PAICS PAK6 PALLD PAQR3 PARD6G PARK7 PAX9 PCBP1 PCBP2 PCMT1 PCNA PCSK7 PDAP1 PDCD10 PDCD2 PDCD4 PDCD5 PDCD6 PDLIM1 PDLIM4 PEBP1 PEDS1 PERP PFDN2 PGAM1 PGAP2 PGD PGK1 PGM2 PGRMC2 PHGDH PIK3R2 PIN4 PITHD1 PITPNA PITPNB PITX1 PITX2 PKM PKP1 PKP3 PLA2G12A PLA2G4F PLCH2 PLEKHN1 PLIN3 PLP2 PLPP2 PLXNA1 PLXNB1 PNN POLR1D POLR2B POLR2G POMP PPA1 PPA2 PPCS PPIA PPP1CB PPP1R13L PPP1R14B PPP1R14C PPP2R2A PPP2R2C PPP2R5C PRDX1 PRDX2 PRDX6 PRKDC PRKRA PRKX PRNP PROM2 PRXL2A PSAT1 PSD4 PSMA1 PSMA3 PSMA4 PSMA6 PSMA7 PSMB1 PSMB2 PSMB5 PSMC4 PSMC5 PSMD1 PSMD6 PSMD7 PSMD9 PSME2 PSME3 PSMG1 PSMG3 PTBP1 PTGES3 PTGR1 PTGS1 PTMA PTN PTPN13 PTPRF PTPRZ1 PTTG1 PUM3 PYM1 PYURF RAB18 RAB25 RAB3D RAB6A RAB7B RABGGTB RAC1 RACK1 RAD23B RAE1 RAN RANBP1 RANGAP1 RAPGEFL1 RARG RARS1 RBIS RBM3 RBM39 RBM8A RBX1 RCAN1 RCC2 REEP4 REPS1 RGS12 RGS14 RHOD RHOV RIN1 RIPK4 RND3 RNF141 RNF145 RNF149 RNF7 RNPS1 RPAIN RPF2 RPL10A RPL11 RPL12 RPL13A RPL14 RPL17 RPL19 RPL21 RPL22 RPL22L1 RPL23 RPL23A RPL26 RPL28 RPL29 RPL3 RPL30 RPL31 RPL32 RPL34 RPL35A RPL36A RPL36AL RPL37 RPL37A RPL38 RPL39 RPL4 RPL5 RPL6 RPL7 RPL7A RPL7L1 RPLP0 RPLP2 RPN2 RPS10 RPS12 RPS13 RPS14 RPS15A RPS17 RPS18 RPS2 RPS23 RPS24 RPS26 RPS27A RPS27L RPS29 RPS3 RPS3A RPS4X RPS4Y1 RPS6 RPS6KB2 RPS7 RPS8 RRM1 RSL1D1 RSL24D1 RSRP1 RTN4 RTRAF S100A11 S100A14 S100A16 S100A2 SACK1C SACK1F SACK1G SACK1H SAP18 SAT1 SC5D SCIN SDAD1 SDC1 SDCCAG8 SEC13 SEC61B SEC61G SELENOI SEM1 SEMA3F SEMA4B SERBP1 SERPINB5 SESN3 SET SF1 SF3B6 SFN SFPQ SGK1 SGPP2 SH3BGRL3 SH3RF2 SHMT1 SHMT2 SIGMAR1 SIM2 SKIC8 SKP1 SLBP SLC16A9 SLC25A3 SLC25A39 SLC25A5 SLC25A6 SLC2A1 SLC38A1 SLC38A2 SLC39A6 SLC3A2 SLC44A1 SLC6A9 SLC7A1 SLC7A5 SLIRP SMG1 SNRPB SNRPD1 SNRPD2 SNRPD3 SNRPE SNRPF SNRPG SNU13 SNX3 SOD1 SOX15 SPCS1 SPINT2 SPPL3 SQLE SRD5A1 SRI SRM SRP14 SRP72 SRRM2 SRRT SRSF1 SRSF10 SRSF11 SRSF2 SRSF3 SRSF5 SRSF6 SRSF7 SRSF9 SS18 SSB SSBP1 SSBP3 SSR1 SSRP1 SSU72 STAP2 STK39 STMN1 STMP1 STRAP SUB1 SUGT1 SULF2 SUMO1 SUMO2 SYNCRIP SYPL1 SYT8 SYTL1 TACSTD2 TAF1D TALDO1 TARDBP TARS1 TAX1BP3 TBCA TBX3 TCP1 TENT5B TFAP2A TFAP2C TFDP1 TFG THOC3 THOC7 TIAL1 TIAM1 TIMM13 TIMM8B TIPRL TKT TLCD3A TM7SF3 TM9SF3 TMA7 TMED10 TMED3 TMEM134 TMEM14A TMEM165 TMEM237 TMEM258 TMEM43 TMEM54 TMEM79 TNFRSF19 TNFRSF25 TOMM20 TOMM22 TOMM40 TOMM5 TOMM6 TOP2A TOP2B TP53AIP1 TP63 TPD52 TPD52L1 TPM4 TPPP3 TPR TRA2B TRAP1 TRAPPC1 TRIM29 TRIP6 TRMT112 TRPM4 TSR1 TTLL12 TUBA1B TUBA1C TUBA4A TUBB TUBB2A TUBB4B TXN TXNDC17 TXNL4A UBA52 UBAP2L UBE2E3 UBE2G2 UBE2I UBE2V1 UBE2V2 UCK2 UPF3A UQCRB UQCRH VAMP8 VAV3 VCP VDAC1 VDAC2 VPS29 VPS4B VSIG10L2 VSIG8 VSNL1 WEE1 XPOT XRCC5 XRCC6 YARS1 YWHAB YWHAE YWHAQ YWHAZ ZBTB7B ZC3H8 ZDHHC3 ZDHHC5 ZFP36L1 ZNF185 ZNF207 ZNF273 ZNF385A ZNF692 ZNF706 ZNF750 ZNF770

Column: ADVS-11-2400063-s005.xlsx-E_K_1-Supplementary_Table_1_List_of_automatically_identified_marker_genes_per_cluster_in_the_spatial_transcriptomics_dataset_FindAllMarkers_p_0_05_log2FC_0
Genes (279): A2ML1 ABHD5 ADIPOR1 ALDH3B2 ALOX12B ALOXE3 ANO8 ANXA8 AQP5 ARG1 ASPRV1 ATG9B ATP6V1C2 AVPI1 AZGP1 BAG3 BICDL2 BNIP3L BNIPL C1orf116 C5orf46 C6orf15 CALML3 CALML5 CAST CD24 CDSN CENPT CERS3 CHIC2 CITED2 CITED4 CLDN17 CLIC3 CNFN CNNM4 CPA4 CRCT1 CREG1 CRNN CRYBG1 CSNK1E CST6 CSTA CSTB CTNNBIP1 CTSA CYSRT1 DEDD2 DEGS2 DGAT2 DHRS9 DMKN DSC2 DSG1 DSP DUSP14 DUSP5 DYNLL1 ECM1 EIF4H ELMOD1 ENDOU EPHX3 EPN3 EPS8L1 ESYT3 FABP5 FAM25A FAM43A FCHSD1 FLG FLG2 FMO2 FRMPD1 GALNT1 GBA1 GBA2 GCOM1 GDA GJA1 GJB2 GJB6 GLTP GLUL GM2A GPR15LG GPX2 GRHL3 GSDMA H2AJ HECTD1 HEPHL1 HMOX1 HOPX HPGD HRNR HSP90AA1 HSPB1 IDE IFFO2 IFRD1 IL1B IL1RN IL36G IL36RN IVL JMY JUP KIFC3 KLF4 KLK10 KLK11 KLK12 KLK13 KLK5 KLK7 KLK8 KLK9 KPLCE KPRP KRT1 KRT10 KRT14 KRT16 KRT17 KRT2 KRT23 KRT27 KRT36 KRT6A KRT6B KRT6C KRT76 KRT78 KRT80 KRT9 KRTDAP LAD1 LCE1A LCE1B LCE1C LCE1D LCE1E LCE1F LCE2A LCE2B LCE2C LCE2D LCE3A LCE3C LCE3D LCE3E LCE6A LCN2 LGALS7 LGALS7B LGALSL LNX1 LY6G6C LYPD3 LYPD5 LYPLA1 MAB21L4 MAP1LC3A MAPK13 METRNL MPZL3 MXD1 NCCRP1 NDEL1 NEBL NPR2 NT5C3A PELI1 PERP PI3 PIM1 PKP1 PKP3 PLA2G4B PLA2G4D PLBD1 PLCXD1 PLEKHM1 POF1B PPARD PPIF PPL PRDM1 PRELID3B PRSS3 PRSS8 PSORS1C2 PTK6 PTPN3 RAB10 RAB11A RAB5A RANBP9 RBBP6 RHCG RNASE7 RNF227 RPTN S100A12 S100A16 S100A7 S100A8 S100A9 SBSN SCEL SCNN1A SDCBP2 SDR16C5 SDR9C7 SERPINA12 SERPINB13 SERPINB2 SERPINB3 SERPINB5 SERPINB7 SFN SFT2D2 SLC15A1 SLPI SLURP1 SLURP2 SMOX SMPD3 SPINK13 SPINK5 SPINK6 SPINK7 SPINK9 SPNS2 SPRR1A SPRR1B SPRR2A SPRR2B SPRR2D SPRR2E SPRR2F SPRR2G SPRR3 SPRR5 SULT2B1 TACSTD2 TENT5B TGM1 TGM3 TGM5 TMEM40 TMEM45A TMEM45B TMEM86A TMPRSS11B TMPRSS11D TMPRSS13 TOB1 TPRG1 TRIM29 TRPV3 TUBB2A TUFT1 TXN UBE2D3 UBL3 UFC1 UGCG ULK1 USP2 VSIG10L WDR26 WFDC12 WIPI2 YOD1 ZFAND2A ZFAND6
